Paper: PMC10684588
Source: Rummagene, which extracts columns of genes from supplementary tables. Genes are given as human symbols even where the study used another organism, and not in the table's order.

Column: 41598_2023_47767_MOESM9_ESM.xlsx-Unadjusted-protein; 41598_2023_47767_MOESM9_ESM.xlsx-Adjusted-protein
Caption: the pooled protein expression between primary tumors and metastases (Fig. 1 and Supplemental Table **S2**)  Supplementary Table S2
Genes (938): A1BG, A2M, AARS1, ABCE1, ABHD14B, ABRACL, ACAA2, ACADM, ACADVL, ACAT1, ACLY, ACO2, ACOT13, ACOT2, ACP1, ACTC1, ACTG1, ACTN1, ACTN4, ACTR2, ACTR3, ADH1B, AEBP1, AGR2, AGRN, AHCY, AHCYL1, AHNAK, AIFM1, AIMP1, AK1, AK2, AK3, AKR1A1, AKR1B1, AKR1C1, AKR1C3, ALAD, ALB, ALDH16A1, ALDH1A1, ALDH2, ALDH4A1, ALDH6A1, ALDH7A1, ALDH9A1, ALDOA, ALDOC, ALOX5AP, ALYREF, AMBP, ANXA1, ANXA11, ANXA2, ANXA3, ANXA4, ANXA5, ANXA6, ANXA7, AP1B1, AP2S1, APCS, APEH, APEX1, APMAP, APOA1, APOB, APOD, APOE, APOH, APRT, ARCN1, ARF3, ARF4, ARG1, ARHGDIA, ARHGDIB, ARL8A, ARPC1B, ARPC2, ARPC3, ARPC4, ARPC5, ASAH1, ASL, ASPN, ASS1, ATIC, ATP1A1, ATP5F1A, ATP5F1B, ATP5F1C, ATP5F1D, ATP5ME, ATP5MG, ATP5PO, ATP6V0D1, ATP6V1A, ATP6V1B2, ATP6V1G1, AZGP1, AZU1, BAX, BGN, BKGD, BLVRA, BLVRB, BOLA2, BSG, BUB3, C1QA, C1QB, C1QBP, C1QC, C3, C4A, C4BPA, C8G, C9, CA1, CA2, CA3, CALM1, CALR, CALU, CANX, CAP1, CAPG, CAPN1, CAPN2, CAPNS1, CAPZA1, CAPZA2, CAPZB, CAT, CAVIN1, CBR1, CBX3, CCAR1, CCAR2, CCDC124, CCT2, CCT3, CCT4, CCT5, CCT6A, CCT7, CCT8, CD14, CD163, CD44, CD59, CDC37, CDC42, CDC5L, CDH1, CEACAM5, CEACAM6, CES1, CFB, CFH, CFL1, CHCHD3, CKB, CLIC1, CLTC, CLU, CNDP2, CNPY2, COL12A1, COL14A1, COL18A1, COL1A1, COL1A2, COL4A1, COL4A2, COL6A1, COL6A2, COL6A3, COMT, COPA, COPB2, COPG1, COPS8, COPZ1, CORO1A, CORO1B, CORO1C, COTL1, COX4I1, COX6C, CP, CPS1, CREG1, CRYAB, CRYBG2, CRYZ, CS, CSRP1, CST3, CSTB, CTSB, CTSC, CTSD, CTSG, CTSZ, CUTA, CYB5A, CYB5R3, CYC1, CYCS, CYRIB, DARS1, DCD, DCN, DCXR, DDB1, DDOST, DDT, DDX17, DDX39A, DDX5, DECR1, DEFA1, DHX15, DHX9, DLAT, DLD, DLST, DNAJA1, DPP3, DPP7, DPT, DPYSL2, DPYSL3, DPYSL5, DSTN, DUT, DYNC1H1, DZIP1, ECH1, ECHS1, ECI1, EDF1, EEF1A1, EEF1B2, EEF1D, EEF1G, EEF2, EFEMP1, EFHD2, EFTUD2, EIF2S1, EIF2S3, EIF3A, EIF3B, EIF3D, EIF3F, EIF4A1, EIF4A2, EIF4G1, EIF5A, EIF6, ELANE, ELAVL1, EMILIN1, ENO1, ENO2, EPDR1, EPHX1, EPRS1, EPX, ERAP1, ERGIC1, ERO1A, ERP29, ERP44, ESD, ETF1, ETFA, ETFB, ETHE1, EWSR1, EYS, EZR, F13A1, F2, FABP3, FABP4, FABP5, FAH, FARSB, FASN, FAU, FBL, FBLN1, FBLN2, FBN1, FBP1, FGA, FGB, FGG, FKBP1A, FKBP2, FKBP4, FLNA, FLNB, FN1, FSCN1, FTH1, FTL, FUBP1, FUCA1, FUS, G6PD, GAA, GALK1, GANAB, GAPDH, GC, GDI1, GDI2, GFUS, GLIPR2, GLOD4, GLRX, GLUD1, GLUL, GMFG, GMPPB, GNAI2, GNB1, GNB2, GNG12, GOT1, GOT2, GPD2, GPI, GPNMB, GPX1, GPX3, GRB2, GRHPR, GSN, GSR, GSS, GSTO1, GSTP1, GUSB, H1-0, H1-4, H1-5, H2AC11, H2AC21, H2AC4, H2AZ1, H2BC11, H2BC5, H3-3A, H4C1, HADHA, HADHB, HARS1, HBA1, HBB, HBD, HBG2, HDGF, HEBP1, HEXB, HIBADH, HINT1, HK1, HLA-A, HLA-B, HLA-C, HLA-DRA, HLA-DRB1, HMGA1, HMGB1, HMGB2, HNRNPA0, HNRNPA1, HNRNPA2B1, HNRNPA3, HNRNPC, HNRNPD, HNRNPDL, HNRNPF, HNRNPH1, HNRNPH3, HNRNPK, HNRNPL, HNRNPM, HNRNPR, HNRNPU, HP, HP1BP3, HPRT1, HPX, HRG, HSD17B10, HSD17B4, HSDL2, HSP90AA1, HSP90AB1, HSP90B1, HSPA1A, HSPA4, HSPA5, HSPA8, HSPA9, HSPB1, HSPD1, HSPE1, HSPG2, HSPH1, HTRA2, IDH1, IDH2, IDH3A, IFI30, IFITM1, IGLL5, IL1R2, ILF2, ILF3, IQCB1, IQGAP1, ITGA3, ITGA5, ITGAM, ITGB1, ITGB2, ITIH1, ITIH2, ITIH4, IVD, KCTD12, KHSRP, KNG1, KNTC1, KPNB1, KRT1, KRT10, KRT13, KRT14, KRT16, KRT17, KRT18, KRT19, KRT2, KRT4, KRT5, KRT6A, KRT7, KRT8, KRT86, KRT9, LAMA5, LAMB1, LAMB2, LAMC1, LAMP1, LAMP2, LAP3, LASP1, LCN2, LCP1, LDHA, LDHB, LEUTX, LGALS1, LGALS3, LGALS3BP, LMAN1, LMAN2, LMNA, LMNB2, LOC102724971, LRG1, LRP1, LRRC47, LSM3, LSM7, LSM8, LTA4H, LTF, LUM, LYZ, M6PR, MACROH2A1, MACROH2A2, MAL2, MAOA, MAP4, MAPK1, MAT2A, MAT2B, MATR3, MCCC2, MDH1, MDH2, ME2, MFAP2, MGST1, MICU1, MIF, MMP9, MPO, MPST, MRPS28, MSN, MT-CO2, MTAP, MTCH2, MTHFD1, MUC5B, MVP, MYDGF, MYH10, MYH9, MYL12B, MYL6, MYL9, MYO10, MYOF, NACA, NAGK, NAMPT, NANS, NAP1L4, NAPRT, NARS1, NAXE, NDRG1, NDUFA13, NDUFA2, NDUFB4, NDUFS3, NDUFV1, NIBAN2, NID1, NID2, NIPSNAP1, NIPSNAP2, NME1, NME2, NME3, NNMT, NONO, NOP56, NPEPPS, NPM1, NQO1, NUCLEOLIN, NUDT5, OGDH, OGN, ORM1, ORM2, OSTF1, P4HB, PA2G4, PABPC1, PABPC4, PABPN1, PAFAH1B2, PAFAH1B3, PAICS, PALLD, PARK7, PARP1, PCBD1, PCBP1, PCBP2, PCMT1, PCNA, PCYOX1, PDHA1, PDHB, PDIA3, PDIA4, PDIA6, PDXK, PEBP1, PFN1, PFN2, PGAM1, PGAM5, PGD, PGK1, PGLS, PGM1, PGM2, PGRMC1, PGRMC2, PHB1, PHB2, PHGDH, PKM, PLD3, PLEC, PLG, PLOD3, PLS3, PNP, POSTN, POTEF, POTEI, PPA1, PPIA, PPIB, PPP1CA, PPP1CB, PPP2CB, PPP2R1A, PPT1, PRDX1, PRDX2, PRDX3, PRDX4, PRDX5, PRDX6, PRELP, PREP, PRG2, PRKAR2A, PRKCSH, PRKDC, PRMT1, PRPS2, PSAP, PSMA1, PSMA2, PSMA3, PSMA4, PSMA5, PSMA6, PSMA7, PSMB1, PSMB10, PSMB2, PSMB3, PSMB4, PSMB5, PSMB6, PSMB7, PSMB8, PSMB9, PSMC3, PSMC6, PSMD2, PSMD3, PSMD4, PSME1, PSME2, PSME3, PTGR1, PYCR1, PYGB, RAB10, RAB11A, RAB14, RAB1B, RAB2A, RAB5A, RAB6A, RAB7A, RAC1, RAC2, RACK1, RALY, RAN, RAP1B, RBMX, RBP4, RCC1, RCC2, RHOA, RHOC, RIDA, RNASE3, RNH1, RNPEP, RNPS1, RO60, RPL10, RPL10A, RPL11, RPL12, RPL13, RPL13A, RPL14, RPL15, RPL17, RPL18, RPL18A, RPL19, RPL21, RPL22, RPL23, RPL23A, RPL24, RPL26, RPL27, RPL27A, RPL28, RPL29, RPL3, RPL30, RPL31, RPL32, RPL34, RPL35, RPL35A, RPL36, RPL36A, RPL37A, RPL39, RPL4, RPL5, RPL6, RPL7, RPL7A, RPL8, RPL9, RPLP0, RPLP1, RPLP2, RPN1, RPN2, RPS10, RPS11, RPS12, RPS13, RPS14, RPS15A, RPS16, RPS17, RPS18, RPS19, RPS2, RPS20, RPS21, RPS23, RPS24, RPS25, RPS26, RPS27, RPS27A, RPS27L, RPS28, RPS29, RPS3, RPS3A, RPS4X, RPS5, RPS6, RPS7, RPS8, RPS9, RPSA, RRAS, RRBP1, RTCB, RUVBL1, RUVBL2, S100A6, S100A8, S100A9, S100P, SBDS, SCARB2, SDHA, SDHB, SEC13, SEC22B, SEC23A, SEC61B, SELENBP1, SERPINA1, SERPINA3, SERPINB1, SERPINB3, SERPINB6, SERPINB9, SERPINC1, SERPINF1, SERPINH1, SETSIP, SF3B3, SFN, SFPQ, SGSH, SH3BGRL, SH3BGRL3, SHMT2, SLC25A13, SLC25A3, SLC25A5, SLC2A1, SLC4A1, SLIRP, SND1, SNRPB, SNRPD1, SNRPD3, SNRPE, SNRPF, SNX12, SNX3, SOD1, SOD2, SORD, SPCS3, SPR, SPTAN1, SPTBN1, SQOR, SQSTM1, SRI, SRM, SRP14, SRP9, SRSF1, SRSF10, SRSF2, SRSF3, SRSF6, SRSF7, SSBP1, SSR1, SSR4, SSRP1, ST13, STAT1, STIP1, STOM, STOML2, SUB1, SUMO3, SYNCRIP, SYPL1, TACSTD2, TAGLN, TAGLN2, TALDO1, TARDBP, TARS1, TBCA, TBX2, TCP1, TF, TFAM, TFG, TFRC, TGFBI, TGM2, THBS1, THY1, TINAGL1, TKFC, TKT, TLN1, TMED10, TMEM109, TMX1, TNC, TOLLIP, TP53I3, TPD52L2, TPI1, TPM1, TPM2, TPM3, TPM4, TPP1, TPT1, TRA2A, TRA2B, TRAPPC3, TRAPPC9, TSN, TST, TSTD1, TTR, TUBA1A, TUBA4A, TUBB, TUBB2A, TUBB3, TUBB4B, TUBB6, TUFM, TXN, TXNDC17, TXNDC5, TXNL1, TXNRD1, TYMP, UBA1, UBE2M, UBE2N, UBE2V1, UCHL1, UFC1, UGDH, UGP2, UQCRB, UQCRC1, UQCRC2, UQCRH, UQCRQ, USO1, USP14, USP5, VAMP8, VAPA, VASP, VAT1, VCAN, VCL, VCP, VDAC1, VDAC2, VIM, VTN, WARS1, WDR1, XRCC5, XRCC6, YBX1, YWHAB, YWHAE, YWHAG, YWHAQ, YWHAZ
